Paper: PMC13581083
Gene lists read by software from the paper's tables and supplementary files (Rummagene). Names were converted to human gene symbols, whatever the organism studied; row order is not kept.

Column: IID3-14-e70467-s001.docx-1-Specificity
Genes (13): CD80, CD19, IL22, KLRB1, PTPRC, KIT, IL3RA, IL17A, IL7R, NCAM1, CD86, CD14, CEACAM8
